Paper: PMC11374996
Source: Rummagene, which extracts columns of genes from supplementary tables. Genes are given as human symbols even where the study used another organism, and not in the table's order.

Column: 41467_2024_52193_MOESM4_ESM.xlsx-Round_1-id; 41467_2024_52193_MOESM4_ESM.xlsx-Round2-id
Genes (1344): A2M A4GALT AARS1 ABCA1 ABCA2 ABCA5 ABCA7 ABCA8 ABCB1 ABCC1 ABCC2 ABCC4 ABCC5 ABI3BP ACAA1 ACE ACHE ACP2 ACTB ACTN1 ACTN4 ACVR1 ACVR2A ACVR2B ADAM10 ADAM12 ADAM15 ADAM17 ADAM19 ADAM22 ADAM8 ADAM9 ADAMTS15 ADAMTSL4 ADCY3 ADCY6 ADCY7 ADCY9 ADORA1 ADRA2A ADRA2C ADRB2 AEBP1 AGPS AGRN AGTR1 AGTR2 AHSG AKAP11 ALCAM ALPL ALPP AMBP AMIGO1 AMIGO2 ANGPT1 ANGPTL1 ANGPTL2 ANGPTL4 ANO5 ANO6 ANO9 ANPEP ANTXR1 AOC3 APCDD1 APLF APLNR APLP1 APLP2 APMAP APOB APOD APOH AQP1 AREG ARSB ARSF ARSL ASAH1 ASPH ATF6B ATG9A ATL1 ATP1A1 ATP1A3 ATP1B1 ATP1B2 ATP1B3 ATP6AP1 ATP6V0A1 ATP6V0A2 ATRN ATRX AXL B3GNT2 B4GALT3 B4GALT5 BACE1 BCAM BCAN BCHE BDNF BGN BIRC6 BMP1 BMPR2 BPNT2 BRI3BP BSCL2 BSG BST1 BST2 BTD BTLA BTN2A1 BTN3A3 C11orf24 C1QTNF2 C1orf159 C3 C4A C4BPA C4BPB C6orf120 CA12 CACHD1 CACNA2D1 CACNA2D2 CACNG6 CADM1 CADM2 CADM3 CADM4 CALCRL CALML5 CALR CALU CANT1 CANX CAPNS1 CASD1 CASP7 CCDC126 CCDC80 CCR4 CCR7 CCT4 CD101 CD109 CD14 CD151 CD160 CD163 CD164 CD180 CD19 CD1B CD1C CD1D CD2 CD200 CD200R1 CD22 CD226 CD244 CD27 CD274 CD276 CD28 CD302 CD33 CD34 CD36 CD37 CD38 CD3D CD3G CD4 CD40 CD40LG CD44 CD46 CD47 CD48 CD5 CD53 CD55 CD58 CD59 CD6 CD63 CD68 CD69 CD7 CD70 CD72 CD74 CD79A CD79B CD80 CD82 CD83 CD84 CD86 CD96 CDC50A CDC50B CDCP1 CDH1 CDH10 CDH11 CDH13 CDH15 CDH17 CDH19 CDH2 CDH3 CDH4 CDH5 CDH6 CDH8 CDH9 CDON CDSN CEACAM1 CEACAM6 CEACAM8 CELSR1 CELSR2 CELSR3 CEMIP2 CERCAM CES1 CFH CGN CHGA CHL1 CHPF2 CHRNA3 CHST11 CHST12 CHST3 CHST6 CHST7 CHSY3 CLCA2 CLCN2 CLCN6 CLDN1 CLDN12 CLDND1 CLEC12A CLEC14A CLEC1A CLEC1B CLEC2B CLEC2D CLEC5A CLN3 CLN5 CLPTM1 CLPTM1L CLTC CLU CMKLR1 CNNM2 CNNM3 CNNM4 CNR2 CNTFR CNTN1 CNTN3 CNTNAP1 CNTNAP2 COL11A1 COL12A1 COL14A1 COL1A1 COL1A2 COL2A1 COL3A1 COL5A1 COL5A2 COL5A3 COL6A1 COL6A2 COL6A3 COL6A6 COL7A1 COLEC12 CP CPD CPM CPVL CPZ CR1 CR2 CRB2 CREG1 CRELD2 CRIM1 CRLF1 CRTAP CSF1 CSF2RB CSPG4 CSPG5 CTNS CTSA CTSC CTSD CTSK CXADR CXCL16 CXCR1 CXCR3 CXCR5 CYBB CYSLTR1 CYTH1 DAG1 DBH DCBLD1 DCBLD2 DCHS1 DCN DCT DDR2 DGCR2 DISP2 DKK3 DMTF1 DMXL2 DNASE1L1 DNER DPEP1 DPP4 DPP7 DPY19L4 DSC2 DSG2 DYNC2H1 ECE1 EDEM3 EDNRA EEF1D EFEMP1 EFNA1 EFNA4 EFNA5 EFNB1 EFNB2 EFNB3 EGFR ELANE ELAPOR2 ELFN1 ELFN2 ELOVL4 ELOVL6 EMB EMILIN1 EMILIN2 EMP1 EMP2 EMP3 ENG ENO1 ENPEP ENPP1 ENPP3 ENPP4 ENTPD1 ENTPD2 ENTPD7 ENTREP3 EPCAM EPDR1 EPHA1 EPHA2 EPHA3 EPHA4 EPHA5 EPHB1 EPHB2 EPHB3 EPHB4 EPX ERAP1 ERAP2 ERBB2 ERBB3 ERGIC2 ERLIN1 ERMP1 ERO1A ERO1B ESAM EVI2A EXOC4 EXTL2 EXTL3 F11R F13A1 F2 F2R F2RL3 F3 F5 FAM171A1 FAM171A2 FAM174A FAM174B FAM20B FAP FAS FAT1 FAT4 FBLN2 FBN1 FBN2 FCAR FCER2 FCGR1A FCGR2A FCGR2B FCGR3A FCGR3B FCGRT FCRL2 FCRL3 FCRL5 FCRL6 FGA FGB FGFR1 FGFR2 FGFR3 FGFR4 FGFRL1 FGL2 FICD FKBP10 FKBP14 FKBP7 FKBP9 FKRP FKTN FLG2 FLNA FLRT1 FLRT2 FLT1 FLT3 FLT4 FN1 FNDC5 FOLR1 FRAS1 FREM2 FSTL1 FZD4 GAA GABRA2 GABRB3 GALNS GALNT1 GALNT11 GALNT5 GAPDH GAPDHS GBA1 GDF15 GDPD5 GFAP GFRA1 GFRA2 GGCX GGT1 GGT5 GGT7 GLA GLB1 GLCE GLG1 GLT8D1 GLT8D2 GMPPB GMPS GNPTAB GNPTG GNS GOLIM4 GOLM1 GOLM2 GP5 GPC1 GPC4 GPC5 GPI GPM6B GPNMB GPR107 GPR132 GPR155 GPR174 GPR176 GPR39 GPR65 GPRC5A GREM1 GRIA2 GRID1 GRIK3 GRN GUSB GXYLT1 GZMH HEG1 HEPACAM HEPACAM2 HEXA HEXB HFE HGSNAT HHIP HHLA2 HLA-A HLA-B HLA-C HLA-DPA1 HLA-DPB1 HLA-DQA1 HLA-DQA2 HLA-DQB1 HLA-DQB2 HLA-DRA HLA-DRB1 HLA-DRB5 HLA-E HLA-F HMCN1 HNRNPK HNRNPU HP HPX HS2ST1 HS6ST1 HSD11B1 HSD17B2 HSP90AA1 HSP90AB1 HSP90B1 HSPA13 HSPA8 HSPD1 HSPG2 HTR1D HTR2B HYAL2 HYOU1 ICAM1 ICAM2 ICAM3 ICAM5 IDH2 IFI30 IFNAR1 IFNAR2 IFNGR1 IGDCC4 IGF1R IGF2R IGFBP3 IGLON5 IGSF1 IGSF3 IGSF8 IL10RA IL10RB IL13RA1 IL13RA2 IL17D IL17RA IL17RB IL17RD IL18R1 IL1R1 IL1R2 IL1RAP IL27RA IL2RA IL2RB IL2RG IL36R IL4I1 IL4R IL5RA IL6ST IL7R INHBE INSR INTS12 ISLR ITFG1 ITGA1 ITGA10 ITGA11 ITGA2 ITGA2B ITGA3 ITGA4 ITGA5 ITGA6 ITGA7 ITGA8 ITGA9 ITGAE ITGAL ITGAM ITGAV ITGAX ITGB1 ITGB2 ITGB3 ITGB4 ITGB5 ITGB6 ITGB7 ITGB8 ITIH2 ITM2B ITPR1 ITPR3 ITPRIP JAG1 JAG2 JAM2 JAM3 KCNA3 KCNE3 KCNH2 KCNK17 KIAA0319L KIAA1549 KIDINS220 KIR2DL3 KIR3DL1 KIRREL1 KIT KITLG KLRB1 KLRC1 KLRF1 KLRG1 KNG1 KRT1 L1CAM LAIR1 LAMA1 LAMA2 LAMA3 LAMA4 LAMA5 LAMB1 LAMB2 LAMB3 LAMC1 LAMC2 LAMP1 LAMP2 LAMP3 LDLR LEMD2 LEPR LGALS3BP LGMN LIFR LILRA1 LILRA5 LILRB1 LIPA LIPE LIPG LMAN2 LMAN2L LMBRD1 LMBRD2 LMF2 LMNA LNPEP LOX LOXL4 LPAR5 LRFN1 LRP1 LRP10 LRP11 LRP12 LRP1B LRP2 LRP4 LRP5 LRPAP1 LRRC15 LRRC25 LRRC32 LRRC4B LRRC8A LRRC8B LRRC8C LRRN1 LRRN4CL LSAMP LTB LTB4R LTBP1 LTBP3 LTBR LTF LUM LY6K LY75 LY9 LYPD3 LZTFL1 M6PR MAN2A1 MAN2A2 MAN2B1 MAN2B2 MARCKS MBTPS2 MCAM MCEMP1 MCOLN1 MDGA1 MEGF8 MERTK MET METTL9 MFAP3 MFAP3L MFAP4 MFAP5 MFGE8 MFNG MFSD8 MGAT4B MGAT5 MGAT5B MIA3 MICA MICB MINPP1 MME MMGT1 MMP13 MMRN1 MOXD1 MPHOSPH9 MPO MPZ MPZL1 MPZL2 MR1 MRC1 MRC2 MRGPRF MS4A1 MSLN MSR1 MST1R MUC16 MUC4 MXRA5 MXRA8 MYH11 MYH9 MYL6B MYOF MYORG NAAA NAALADL2 NAGA NAGLU NAGPA NAV2 NCAM1 NCAM2 NCEH1 NCLN NCR3 NCSTN NEGR1 NELL1 NEO1 NEU1 NFASC NID2 NKTR NLGN1 NLGN2 NLGN4X NMUR1 NOCT NOMO3 NOP56 NOTCH1 NOTCH2 NPC1 NPR1 NPR2 NPR3 NPTN NPTX1 NPTX2 NPY1R NRCAM NRP1 NRP2 NT5E NTM NTN3 NTNG1 NTRK1 NTRK2 NTRK3 NTSR1 NUP210 NXPH4 OGFOD1 OGN OLFM1 OLFML2A OLFML2B OLFML3 OLR1 OPCML ORM1 OSCAR OSMR OSTM1 P2RX1 P2RX4 P2RX7 P2RY10 P2RY11 P3H1 P4HA1 P4HA2 PA2G4 PACC1 PANX1 PARM1 PBXIP1 PCBP2 PCBP3 PCDH1 PCDH15 PCDH17 PCDH18 PCDH19 PCDH20 PCDH7 PCDH9 PCDHA10 PCDHA11 PCDHA6 PCDHGA12 PCDHGA8 PCDHGA9 PCDHGB1 PCDHGB4 PCDHGB5 PCDHGB7 PCDHGC3 PCDHGC5 PCYOX1 PDCD1 PDCD1LG2 PDE4B PDGFRA PDGFRB PEAR1 PECAM1 PFN1 PGAP1 PGAP6 PGS1 PHB2 PI16 PIGG PIGN PIGS PIGT PILRA PKD2 PKHD1L1 PLA2G3 PLA2R1 PLAT PLAU PLAUR PLBD1 PLBD2 PLD3 PLD4 PLOD1 PLOD2 PLOD3 PLP2 PLTP PLVAP PLXDC1 PLXNA1 PLXNA2 PLXNA3 PLXNA4 PLXNB1 PLXNB2 PLXNB3 PLXNC1 PLXND1 PMEPA1 PNPLA6 PODXL PODXL2 POFUT2 POFUT4 POGLUT3 POMT1 POMT2 PON1 PON2 POPDC1 POSTN PPIB PPM1L PPT1 PPT2 PRELP PRF1 PRG2 PRKCSH PRNP PROCR PROM1 PROM2 PRSS23 PRSS35 PSAP PTAFR PTBP1 PTCH1 PTGER2 PTGER3 PTGFRN PTGIR PTGS2 PTK7 PTPRA PTPRB PTPRC PTPRD PTPRF PTPRG PTPRJ PTPRK PTPRM PTPRQ PTPRS PTPRZ1 PTTG1IP PVR PXDC1 PXDN QSOX1 QSOX2 RAB5C RAET1G RALY RAMP3 RCN1 RCN3 RECK RELL1 RERG RET RFNG RHBDF2 RNF13 RNF130 RNF149 ROBO1 ROR1 ROR2 RPL18 RPL27A RPL28 RPL3 RPL35 RPL35A RPL37A RPL9 RPLP2 RPN1 RPN2 RPS15A RPS23 RSL1D1 RTN4 RTN4R RYK RYR3 S1PR1 S1PR2 S1PR3 S1PR4 S1PR5 SCAP SCARA3 SCARA5 SCARB1 SCARB2 SCARF2 SCN2A SCN2B SCN4B SCN7A SCNN1D SDK1 SDK2 SEC22B SEL1L SEL1L3 SELL SELP SELPLG SEMA3A SEMA3C SEMA4A SEMA4B SEMA4C SEMA4D SEMA4F SEMA4G SEMA5A SEMA6B SEMA7A SERINC1 SERPINA1 SERPINA3 SERPINB2 SERPINE2 SERPINF1 SERPING1 SERPINH1 SERPINI1 SEZ6L2 SGCB SGCD SGCE SGCZ SIDT2 SIGLEC1 SIGLEC10 SIGLEC12 SIGLEC5 SIGLEC6 SIGLEC7 SIGLEC9 SIL1 SIRPA SIRPB1 SIRPG SLAMF1 SLAMF6 SLAMF7 SLC11A2 SLC12A2 SLC12A5 SLC12A6 SLC12A7 SLC12A9 SLC14A1 SLC15A2 SLC15A3 SLC15A4 SLC19A1 SLC19A2 SLC1A3 SLC1A4 SLC1A5 SLC22A16 SLC22A23 SLC22A4 SLC22A5 SLC23A2 SLC26A2 SLC26A5 SLC26A6 SLC29A1 SLC29A2 SLC29A4 SLC2A1 SLC2A13 SLC2A4 SLC2A5 SLC2A9 SLC36A4 SLC38A1 SLC38A12 SLC38A6 SLC38A9 SLC39A10 SLC39A14 SLC39A6 SLC39A8 SLC3A2 SLC43A1 SLC43A3 SLC44A1 SLC44A2 SLC44A5 SLC45A2 SLC45A4 SLC46A1 SLC4A2 SLC4A7 SLC5A1 SLC5A3 SLC6A11 SLC6A14 SLC6A15 SLC6A2 SLC6A6 SLC6A8 SLC6A9 SLC7A1 SLC7A2 SLC7A5 SLC8A1 SLC9A1 SLC9A7 SLC9A9 SLC9D1 SLCO2A1 SLCO3A1 SLCO4A1 SLCO4C1 SLIT2 SLIT3 SLITRK2 SLITRK3 SLITRK4 SLITRK6 SMO SMPD1 SMPDL3B SNRPD2 SORCS1 SORCS2 SORL1 SORT1 SPANXB1 SPPL2A SPPL2B SPRING1 SSR1 SSR2 ST14 ST3GAL1 ST3GAL4 ST3GAL5 ST3GAL6 ST6GALNAC3 ST8SIA4 STAB1 STEAP4 STIM1 STS STT3A STT3B SUCNR1 SULF1 SULF2 SUMF1 SUSD1 SUSD2 SUSD5 SV2A SYPL1 TACSTD2 TAGLN2 TBXA2R TCTN2 TEK TEN1 TF TFPI TFPI2 TFRC TGFB1 TGFBR2 TGFBR3 THBD THBS1 THBS2 THBS3 THRB THSD1 THSD4 THSD7A THY1 TIE1 TIGIT TIMP1 TLL1 TLL2 TLR1 TLR2 TLR3 TLR4 TLR9 TM2D1 TM2D3 TM9SF1 TM9SF3 TMC7 TMED4 TMED7 TMED9 TMEFF1 TMEM106B TMEM106C TMEM131 TMEM132A TMEM132B TMEM132E TMEM156 TMEM179B TMEM181 TMEM200B TMEM25 TMEM26 TMEM63A TMEM63B TMEM63C TMEM87A TMEM87B TMEM9 TMIGD2 TMPRSS5 TMX3 TMX4 TNC TNFRSF11A TNFRSF11B TNFRSF13B TNFRSF14 TNFRSF17 TNFRSF1A TNFRSF21 TNFRSF25 TNFRSF8 TNFRSF9 TNFSF18 TNXB TOR1AIP1 TOR1AIP2 TOR1B TOR3A TPBG TPI1 TPP1 TPTE TRAP1 TRHDE TRHR TRPC6 TRPV2 TSHR TSPAN1 TSPAN13 TSPAN14 TSPAN15 TSPAN18 TSPAN2 TSPAN3 TSPAN31 TSPAN33 TSPAN4 TSPAN6 TSPAN8 TSPAN9 TTC17 TTYH2 TTYH3 TUBA4A TUBB TUBB6 TXNDC15 TYR TYRO3 TYRP1 UBA1 UGGT1 UGGT2 UGT1A9 UGT8 ULBP2 ULBP3 UNC5A UNC5B UNC5C UQCRC2 UST VAMP5 VASN VCAM1 VCAN VDAC1 VDAC2 VEGFC VIM VIPR1 VNN1 VNN2 VSTM1 VTN VWF WDR13 WNT11 WNT5A WNT5B XRCC6 YWHAQ ZC3HAV1 ZDHHC23 ZDHHC5 ZNF844 ZP4
